Paper: PMC12607809
Source: Rummagene, which extracts columns of genes from supplementary tables. Genes are given as human symbols even where the study used another organism, and not in the table's order.

Column: ijms-26-10253.nxml-Table_1-Transporter_Channel_Pump
Genes (19): SLC24A3, ATP2B1, TRPC6, SMDT1, MCU, CACNA2D1, SLC8A1, TRPM6, P2RX7, ATP2B4, MICU1, RYR2, TRPV4, ITPR1, TYRP1, TRPV6, TRPM4, CACNA1D, TRPV2
